Paper: PMC11922065
Source: Rummagene, which extracts columns of genes from supplementary tables. Genes are given as human symbols even where the study used another organism, and not in the table's order.

Column: sciadv.adp8100_sm.pdf-2-Abbreviation
Genes (17): NQO1, IL6, HMOX1, DUOX1, CFLAR, NFE2L2, NOX4, SOD1, SCARA3, S100A9, DUOX2, SOD2, SRXN1, SOD3, GSTA1, GPX1, PRDX2

Column: sciadv.adp8100_sm.pdf-3-Abbreviation
Genes (12): TNFRSF8, IL34, IL6, ADIPOQ, IL4, IL11, IL10, CD14, IL13, IL27, CXCL10, THBS1
